Source: Rummagene, which extracts columns of genes from supplementary tables. Genes are given as human symbols even where the study used another organism, and not in the table's order.

Genes (14): TAF15, CCAR1, CLTC, EWSR1, SMARCA2, NIPBL, USP25, TCF3, BMP2K, EP300, ARID1B, CREBBP, SEC24B, DUX4
Column: 41375_2021_1199_MOESM3_ESM.xlsx-Supp_T2-Supplemental_Table_2_Frequency_of_the_different_ZNF384_partner_genes
Caption: Among the **2**  Supplementary Table 2

Genes (11): CD22, CD5, CD34, CD19, PTPRC, MME, CD2, CEACAM6, ANPEP, CD33, CD7
Column: 41375_2021_1199_MOESM4_ESM.xlsx-Supp_T3-Supplemental_Table_3_Presence_of_commonly_tested_antigens_among_patients_with_B-ALL_and_ZNF384_rearrangements_stratified_by_partner_genes
Caption: Among the 218 patients with B-ALL and ZNF**3**  Supplementary Table 3

Paper: PMC8550960
